Source: Rummagene, which extracts columns of genes from supplementary tables. Genes are given as human symbols even where the study used another organism, and not in the table's order.

Genes (12): CCDC28B, CWC27, CXCL2, GAPDH, IL11, MMP1, MMP7, MMP9, PGC, PHF21A, SETD7, SREK1IP1
Column: oncotarget-07-3966-s002.xlsx-Suppl_T1-Unnamed_2
Caption: qRT-PCR were performed. The representative primer sequences and their PCR conditions are shown in **Supplementary Table S1**

Paper: PMC4826183
